Paper: PMC9659213
Source: Rummagene, which extracts columns of genes from supplementary tables. Genes are given as human symbols even where the study used another organism, and not in the table's order.

Column: ijms-23-12932.nxml--Name
Caption: Figure 5 and **Table 4**  Total genomic length and number of segments for discovering cancerous genes for the patient P13 in the 1st and 2nd WES setsGeneKRASTERTARNTCCNE1MCL1
Genes (7): VEGFA ARNT MCL1 TERT CCNE1 CCND3 KRAS

Column: ijms-23-12932.nxml--RCcorrected_1; ijms-23-12932.nxml--Unnamed_6; ijms-23-12932.nxml--Unnamed_9
Caption: Figure 5 and **Table 4**  Total genomic length and number of segments for discovering cancerous genes for the patient P13 in the 1st and 2nd WES setsGeneKRASTERTARNTCCNE1MCL1
Genes (5): TERT KRAS MCL1 ARNT CCNE1
